Paper: PMC3738545
Source: Rummagene, which extracts columns of genes from supplementary tables. Genes are given as human symbols even where the study used another organism, and not in the table's order.

Column: pone.0072957.s010.docx-0-Target
Caption: For phenotypic analysis cells were treated with appropriate dilutions of fluorochrome-conjugated mAbs (**Table S1**)  Fluorochrome-conjugated monoclonal antibodies. (DOCX)  Click here for additional data file
Genes (10): ANPEP FCER2 CD44 CD28 THY1 SELP ITGB4 CR2 CD34 IL2RB
